Gene lists read by software from the paper's tables and supplementary files (Rummagene). Names were converted to human gene symbols, whatever the organism studied; row order is not kept.

Genes (1552): A2ML1, AADAC, AASS, ABCA12, ABCA13, ABCA4, ABCB1, ABCC11, ABCC2, ABCC3, ABCD2, ABCG4, ABTB3, ACADSB, ACAN, ACE2, ACER1, ACKR2, ACKR4, ACOT6, ACOX2, ACP3, ACSL4, ACSL6, ACSM1, ACSS1, ACVR1C, ACVRL1, ADAM11, ADAM21, ADAM22, ADAM28, ADAM33, ADAMTS1, ADAMTS12, ADAMTS20, ADAMTSL1, ADAP2, ADARB2, ADCY5, ADGRA3, ADGRB3, ADGRF1, ADGRF4, ADGRF5, ADGRG1, ADIPOQ, ADORA1, ADPRH, ADRA1B, ADRA2C, AGBL2, AGMO, AGPS, AGR2, AGRP, AGT, AGXT, AHNAK, AJM1, AKAP12, AKAP6, AKNAD1, AKR1B1, AKR1B10, AKR1B15, AKR1C1, AKR1C2, AKR1C3, AKR1D1, ALDH1A1, ALDH3B2, ALOX15B, ALPK3, ALX1, AMDHD1, AMIGO2, AMOTL2, AMPH, ANGPTL4, ANGPTL5, ANK1, ANKFN1, ANKRD18A, ANKRD18B, ANKRD2, ANKRD22, ANKRD33, ANKRD33B, ANKRD34A, ANKRD35, ANKRD7, ANO1, ANO4, ANTXRL, ANXA1, ANXA3, ANXA8, ANXA8L1, AOAH, APLF, APOB, APOBEC3C, AQP3, ARAP3, ARG2, ARHGAP20, ARHGAP40, ARHGDIG, ARHGEF25, ARHGEF33, ARHGEF38, ARHGEF6, ARL4D, ARL9, ARMCX1, ARMCX4, ARMH4, ARNT2, ARRDC5, ARSH, ARSI, ART1, ARX, ASCL2, ASGR1, ASPHD2, ASPNAT, ASS1, ASTN1, ATP10A, ATP12A, ATP13A4, ATP13A5, ATP1A4, ATP1B1, ATP1B2, ATP2A3, ATP4A, ATP6V0A4, ATP6V1B1, ATP8A1, ATP8A2, ATP8B3, ATRNL1, AURKC, AVPR1A, AWAT2, B3GALT1, B3GNT3, BAHCC1, BAIAP3, BANK1, BASP1, BATF, BATF3, BBOX1, BCAS1, BCL3, BCL9L, BCO1, BCORL1, BDKRB2, BDP1, BEST3, BEX2, BEX5, BFSP2, BHLHE40, BLNK, BLVRB, BMAL2, BMF, BMP3, BPIFA2, BRINP3, BTBD19, BTN1A1, BTN2A2, BTNL9, C11orf86, C11orf91, C14orf39, C16orf54, C1QL2, C1QL4, C1orf105, C1orf116, C2CD4A, C2orf72, C3orf80, C9orf152, CA12, CA7, CACHD1, CACNA1B, CACNA1H, CACNA2D3, CACNA2D4, CACNG4, CACNG8, CALHM6, CALML3, CALML5, CALY, CAMK2N1, CAPN13, CAPN2, CAPN8, CAPN9, CAPS, CASP1, CASP14, CATSPERD, CATSPERT, CAV2, CBLN1, CCDC136, CCDC159, CCDC185, CCDC38, CCDC69, CCDC74A, CCDC8, CCDC88A, CCL17, CCL2, CCL22, CCL25, CCN4, CCN5, CCNB3, CCND1, CCR1, CCR2, CCR3, CCR5, CCR7, CCR9, CCRL2, CD163, CD24, CD247, CD28, CD33, CD36, CD40LG, CD70, CD83, CDC42EP1, CDC42EP4, CDH12, CDH13, CDH5, CDHR1, CDIP1, CDK5R2, CDKL2, CEACAM16, CEACAM6, CEBPB, CELF2, CEP19, CFAP300, CFAP58, CFAP69, CFAP92, CFTR, CGB7, CGNL1, CHN1, CHRD, CHRM1, CHRNA2, CHST1, CHST10, CHST2, CHST8, CHSY3, CIMAP2, CIMAP3, CISD3, CISH, CITED2, CLCA2, CLDN1, CLDN2, CLDN4, CLDN9, CLEC2L, CLEC3A, CLEC7A, CLIC3, CLPS, CLPSL1, CMKLR2, CMPK2, CMTM7, CMYA5, CNDP1, CNGA2, CNTLN, COCH, COL15A1, COL16A1, COL18A1, COL24A1, COL28A1, COL5A1, COL6A1, COL6A2, COLEC12, COLGALT2, COPZ2, CORO6, COX6B2, CPA4, CPAMD8, CPB2, CPLANE1, CPLX1, CPS1, CPXM1, CR2, CRABP2, CRACR2A, CRACR2B, CRAT, CREB3L2, CREB3L4, CREB5, CRIP1, CRIP2, CRISP2, CRISP3, CRISPLD1, CSF1R, CSF3R, CSGALNACT1, CSNK1A1L, CT55, CTF1, CX3CL1, CX3CR1, CXCL2, CXCL3, CXCR2, CXXC5, CYBRD1, CYP24A1, CYP26A1, CYP26B1, CYP26C1, CYP4B1, CYP4F8, CYP4Z1, CYP8B1, CYSLTR1, CYTH4, DACH1, DACH2, DCAF12L1, DCAF12L2, DCAF4L2, DCAF8L1, DCAF8L2, DCDC2, DCLK3, DDC, DDI1, DDR1, DDX53, DENND2C, DHCR24, DHDH, DHRS3, DIO1, DIO2, DISC1, DKK1, DKK3, DLG2, DLL3, DLL4, DNAH8, DNAI1, DOCK2, DTX4, DUOX1, DUOX2, DUOXA2, DUSP2, DUSP4, DUSP6, DYSF, DZIP1, DZIP1L, E2F2, EBF4, EDN1, EDN2, EDNRA, EDNRB, EFHC2, EFHD1, EGR2, EHD2, EHF, EID2B, EIF5A2, ELAPOR1, ELF3, ELF5, ELMO1, ELMOD1, EMP1, EN2, ENC1, ENDOU, ENTPD2, EPAS1, EPB41L2, EPGN, EPHA10, EPHA3, EPHA7, EPHA8, EPHB6, EPHX4, EPN3, EPS8L3, EQTN, ERBB2, ERFE, ERICH5, ERP27, ERVMER34-1, ESPN, ESPNL, ETNPPL, ETV1, ETV4, EVA1A, EVC, EYA4, F7, FABP2, FADS6, FAIM2, FAM117A, FAM178B, FAM180A, FAM181B, FAM186A, FAM20C, FAM221A, FAM229B, FAM78B, FASN, FAT4, FBN2, FBXO17, FBXO2, FBXO47, FBXW10B, FCRL5, FFAR2, FGB, FGF1, FGF2, FGF5, FGG, FHOD1, FIBCD1, FKBP1B, FLNB, FLT4, FMO3, FNDC1, FNDC4, FNDC8, FOXC1, FOXD3, FOXI1, FOXI3, FOXL2NB, FOXN4, FRMPD2, FRRS1L, FSCN1, FSCN3, FSD1, FST, FSTL4, FTCD, FUT3, FUT6, FXYD1, GABBR2, GABRD, GABRE, GABRG2, GABRQ, GAD1, GADD45G, GAGE1, GAGE12H, GAGE12J, GAGE2A, GAL3ST1, GALNT18, GALNTL6, GAREM2, GARIN1A, GARIN1B, GAS2L2, GBP2, GBP3, GBP4, GBX1, GCGR, GCK, GDF15, GDPD4, GFRA1, GGT5, GGT6, GGTLC1, GIPC3, GJA3, GJA5, GJB1, GLUL, GLYATL1, GLYATL2, GM2A, GMFG, GNB5, GNG2, GNG7, GOLGA7B, GP2, GPA33, GPC1, GPC3, GPC4, GPR141, GPR143, GPR156, GPR162, GPR173, GPR176, GPR50, GPR87, GPRC5A, GPRIN3, GPX2, GPX7, GRAMD2A, GRB7, GREM2, GRHL3, GRIA2, GRIN1, GRIN2B, GSDMC, GSE1, GSTA3, GSTM5, GUCY1A2, GUCY2D, GYS2, H1-3, H2BC14, H3C12, H3C8, HAAO, HAND1, HAP1, HBA1, HCAR2, HCAR3, HCN3, HDAC9, HELZ2, HERC5, HERPUD1, HES1, HEY2, HEYL, HFE, HGD, HHIPL1, HID1, HK2, HKDC1, HLA-DQB1, HMGCLL1, HMGCS2, HMX1, HOXA1, HOXA10, HOXA11, HOXA5, HOXA6, HOXB13, HOXB7, HOXC12, HPCAL4, HR, HRCT1, HRH1, HS3ST3A1, HS6ST2, HS6ST3, HSH2D, HSPA6, HSPB1, HSPB2, HTR6, HTR7, HTRA1, HVCN1, HYAL1, HYCC1, ID2, ID3, ID4, IER2, IER3, IER5L, IFIT1, IFITM10, IGF2BP1, IGF2BP2, IGF2BP3, IGFBP5, IGFBPL1, IGFL2, IGFN1, IGSF5, IKZF3, IL10RA, IL17REL, IL1RAPL2, IL21R, IL22RA1, IL22RA2, IL27, IL27RA, IL2RB, IL33R, IL6R, ILDR2, INAVA, INHBB, INKA1, INMT, INPP5D, INSIG1, INSL3, INSL4, IP6K3, IQGAP2, IRAG1, IRGM, IRX3, ISG20, ISL2, ISM1, ISM2, ITGA4, ITGA7, ITGA9, ITGAL, ITGB6, ITIH6, ITPKA, ITPRIPL2, IVL, IYD, JCAD, JPH2, JUNB, JUP, KALRN, KANK4, KCNA7, KCNAB3, KCNC4, KCNH7, KCNJ2, KCNJ4, KCNK3, KCNK9, KCNMA1, KCNMB1, KCNN4, KCNS1, KCNT1, KCNT2, KCNV1, KCP, KCTD8, KDR, KHDC1, KIAA1210, KIAA1217, KIAA1755, KIF17, KIF25, KIF3C, KIF5A, KIFC3, KIRREL1, KIRREL2, KIRREL3, KITLG, KLF10, KLF13, KLF14, KLF15, KLF6, KLF7, KLHDC1, KLHDC7A, KLHDC7B, KLHL34, KLHL38, KLK2, KMO, KPNA7, KRABD1, KRT13, KRT15, KRT16, KRT18, KRT19, KRT24, KRT3, KRT4, KRT6B, KRT7, KRT78, KRT79, KRT8, KRT80, KRT81, KRT83, KRT85, KRT86, KRT9, KYNU, LACC1, LAMP3, LAPTM5, LARP6, LBP, LCK, LCN8, LCT, LDLRAD1, LDLRAD4, LGALS12, LGALS2, LGI2, LHX9, LIFR, LIMD2, LINGO3, LIPC, LIPG, LIPK, LIPM, LITAF, LKAAEAR1, LMCD1, LMO1, LMOD2, LMX1B, LOXL1, LRAT, LRCH2, LRFN2, LRG1, LRP4, LRRC26, LRRC31, LRRC43, LRRC70, LRRIQ1, LRRIQ3, LRRN1, LRTM2, LURAP1, LURAP1L, LY6D, LY9, LYL1, LYN, LYPD3, LYSMD2, LYZL2, MAB21L4, MACC1, MAFA, MAGEA1, MAGEA10, MAGEB1, MAGEB10, MAGEB6, MAL, MALL, MAML2, MAOB, MAP1A, MAP3K10, MAP3K7CL, MAP4K4, MAP6, MAPK10, MAPK8IP2, MAPRE2, MARCKS, MAT1A, MATN4, MB, MCF2L2, MCHR2, MEGF6, MEIS3, MELTF, MERTK, MFNG, MFSD6L, MGLL, MICAL2, MID1IP1, MIDN, MINAR1, MISP, MLPH, MMEL1, MMP16, MMP19, MOB3B, MOGAT2, MPP1, MPPED2, MRAP2, MROH6, MROH8, MS4A18, MS4A7, MSI1, MSMB, MSX1, MSX2, MT1A, MT2A, MUC1, MUC15, MUC16, MXRA5, MXRA7, MYB, MYBPH, MYC, MYCN, MYEOV, MYH11, MYLK3, MYO3B, MYO7B, MYOF, MYORG, MYOZ2, MYPN, MYRFL, MYRIP, MZB1, N4BP3, NALCN, NALF1, NANOS1, NAP1L3, NAT2, NCALD, NCAM1, NCCRP1, NCMAP, NDN, NDNF, NDRG1, NECAB2, NECTIN3, NECTIN4, NEDD9, NETO1, NEURL3, NEXMIF, NFAM1, NFATC4, NGB, NGFR, NHERF1, NHLRC4, NHS, NICOL1, NID1, NINJ2, NIPAL4, NIPSNAP3B, NKX2-1, NKX2-5, NKX6-1, NLGN4X, NLRC5, NME5, NMUR1, NNMT, NNT, NOMO3, NOSTRIN, NOTUM, NOVA1, NOVA2, NOXO1, NOXRED1, NPFFR2, NPHP1, NPM2, NPR3, NPTX1, NPY4R, NR1I2, NR2F1, NR5A2, NRAP, NRK, NRP1, NRXN1, NTF4, NUDT11, NUDT8, NUPR1, NXN, OAS2, OCA2, ODAD2, ODAD4, ODF4, OLAH, OLFM4, OLFML1, OLFML2A, OLR1, ONECUT2, OPHN1, OPN3, OPRD1, OR51B4, OR51M1, OR5AU1, OTOF, OTOG, OTOGL, OTOR, OXCT2, OXER1, P2RY1, P2RY10, P2RY2, P2RY6, P3H1, P3H3, PADI1, PADI2, PADI3, PADI4, PADI6, PAEP, PAGE1, PAGE2, PAK6, PALD1, PALM2AKAP2, PALM3, PALMD, PAMR1, PAQR4, PARP14, PBX1, PCDH10, PCDH17, PCDH19, PCDHA11, PCDHA12, PCDHA8, PCDHAC2, PCDHB15, PCDHB9, PCDHGA7, PCDHGA9, PCDHGB4, PCDHGB5, PCDHGC3, PCDHGC4, PCDHGC5, PCED1B, PCOLCE2, PCP4, PCSK1N, PCSK9, PCYT1B, PDE10A, PDE1B, PDE1C, PDE4A, PDE4B, PDE4D, PDGFB, PDX1, PDZD2, PEX11A, PGF, PGM5, PGR, PHEX, PHLDB2, PHOX2A, PIK3C2G, PIK3R2, PIM3, PIP5K1B, PITPNM1, PITX3, PKDCC, PKHD1, PKIA, PKIG, PKNOX2, PKP1, PLA2G2C, PLA2G2F, PLAAT2, PLAG1, PLCE1, PLEKHA6, PLEKHF1, PLEKHG7, PLEKHH2, PLEKHM3, PLEKHS1, PLIN1, PLK2, PLPP2, PLPP7, PLXNA2, PLXNA4, PLXNB2, PLXND1, PMCH, PMEPA1, PNLIPRP1, PNMA8A, PNMT, POPDC1, POTEJ, POU2F3, POU3F1, POU4F1, POU5F1B, PPEF1, PPFIA4, PPP1R14D, PPP1R16B, PPP1R1B, PPP2R2B, PRDM13, PRDM5, PRELID2, PREX1, PRKCB, PRKCD, PRKD1, PRLR, PROM1, PROS1, PRR15, PRR15L, PRR35, PRRG3, PRRX1, PRSS12, PRSS27, PRSS35, PRXL2B, PSG4, PTGIS, PTGS1, PTHLH, PTPRC, PTPRD, PTPRK, PTPRO, PTPRQ, PXMP4, PYGO1, QPCT, QRFP, RAB20, RAB27B, RAB3B, RAET1E, RAI2, RAMP2, RAP1GAP, RAPGEF3, RASD2, RASGEF1B, RASGRF1, RASL12, RASSF8, RAVER2, RBBP8NL, RBM20, RBM24, RBMS3, RBP5, RBP7, RBPJL, RCAN1, RCSD1, REEP2, REN, RENBP, RFLNA, RFLNB, RFPL4B, RFX4, RGCC, RGPD8, RGS11, RGS2, RGS3, RGS9, RGSL1, RHBG, RHOB, RHOD, RHOH, RHOU, RHOV, RIMS4, RIPOR3, RIPPLY3, RLN1, RLN2, RNASE1, RND2, RND3, RNF144B, RNF175, RNF222, ROBO3, ROBO4, ROPN1L, RORC, RPS6KA5, RTL5, RTN1, RUNDC3B, RXFP1, RYR1, S100A14, S100A16, S100A7A, SACK1A, SACK1H, SALL2, SALL4, SAMD14, SAMD15, SAMD5, SAMD9L, SAPCD2, SATB2, SBK2, SCD, SCEL, SCGB1D2, SCGB2A2, SCN3A, SCN3B, SCN4A, SCN5A, SCN9A, SCNN1A, SDC1, SDC2, SDR42E2, SDR9C7, SELE, SEMA3A, SEMA3B, SEMA3C, SEMA3F, SEMA5B, SEMA6C, SERHL2, SERPINB5, SERPINB9, SERPINE1, SERPING1, SERTAD4, SERTM1, SH2D1A, SH2D3C, SH2D4B, SH2D5, SH2D7, SH3BP4, SH3GL2, SH3GL3, SHF, SHISA2, SHISA8, SHISA9, SHOX2, SHROOM4, SIGLEC1, SIX5, SLAMF9, SLC10A4, SLC11A2, SLC12A1, SLC12A6, SLC12A7, SLC15A3, SLC16A1, SLC18A2, SLC1A2, SLC1A5, SLC22A17, SLC24A3, SLC25A2, SLC25A20, SLC28A1, SLC2A1, SLC2A10, SLC2A14, SLC30A10, SLC30A3, SLC34A1, SLC36A2, SLC39A10, SLC40A1, SLC43A3, SLC47A1, SLC4A10, SLC4A4, SLC4A9, SLC5A8, SLC6A14, SLC6A17, SLC6A9, SLC7A13, SLC7A5, SLC8A3, SLC9A4, SLC9A9, SLCO2A1, SLCO4C1, SLIT2, SLIT3, SLITRK1, SLITRK4, SMAD4, SMAD6, SMAD9, SMCO1, SMIM1, SMIM14, SMIM24, SMIM5, SMO, SMOC1, SNAP91, SNCB, SNCG, SNPH, SNX20, SOAT2, SOBP, SOCS1, SOCS2, SOWAHA, SOWAHD, SOX8, SOX9, SP140, SP6, SPACA4, SPARC, SPATA3, SPATA6, SPDEF, SPINK2, SPINK8, SPINT1, SPNS2, SPNS3, SPRY4, SPTLC3, SPTSSB, SPX, SRARP, SREBF1, SRGAP3, SRPX, SRSF12, ST18, ST3GAL1, ST3GAL4, ST6GAL1, ST8SIA1, STAC2, STARD13, STAT4, STC1, STEAP1B, STEAP2, STEAP4, STK33, STOX1, STRA6, STX11, SULT1B1, SULT1E1, SULT2B1, SULT4A1, SV2A, SWT1, SYN1, SYN3, SYNPO2L, SYPL2, SYT11, SYT12, SYT15, SYT16, SYT17, SYT8, SYTL5, TACC2, TACR1, TACR3, TAF1L, TAFA3, TAGAP, TAS1R1, TAS2R40, TBATA, TBL1X, TBX10, TBX2, TCEAL9, TCHHL1, TEK, TEKT2, TENM4, TENT5B, TENT5C, TESC, TFAP2B, TFCP2L1, TFF1, TGFA, TGFB2, TGFB3, TGFBR1, TGM1, TH, THBD, THBS1, THEMIS2, THPO, THRSP, THSD4, THSD7A, TIE1, TINAGL1, TIPE2, TJP3, TLE6, TLL2, TLN2, TLR2, TLR3, TM4SF1, TM4SF18, TM4SF19, TM4SF4, TMC1, TMC4, TMCC2, TMEM117, TMEM151A, TMEM151B, TMEM158, TMEM174, TMEM176B, TMEM190, TMEM200B, TMEM210, TMEM232, TMEM26, TMEM35A, TMEM40, TMEM45B, TMEM52B, TMEM59L, TMEM98, TMPRSS13, TMPRSS2, TMPRSS4, TMSB4X, TNFRSF17, TNFRSF1B, TNFRSF8, TNFSF12, TNFSF15, TNFSF4, TNIP3, TNNI2, TNS3, TNS4, TP63, TP73, TPBGL, TPM1, TPO, TPPP3, TPST1, TRANK1, TREML1, TRIB1, TRIB3, TRIL, TRIM2, TRIM27, TRIM34, TRIM36, TRIM47, TRIM50, TRIM58, TRO, TRPA1, TRPV6, TSC22D3, TSHR, TSKU, TSPAN7, TTC28, TTC36, TTC39A, TTLL8, TUB, TUBAL3, TUBB4A, TULP2, TXNDC8, UBXN10, UCN2, UCP1, UMODL1, UPB1, USH1C, UTRN, VANGL2, VARS1, VASN, VAT1L, VAV3, VAX2, VDR, VEGFA, VGLL1, VIPR2, VSIG10L, VSTM2L, VTCN1, VWA5A, VWA5B2, VWF, WIPF3, WNK3, WNT11, WNT4, WNT5A, WNT6, WNT7B, WTIP, XBP1, XIRP1, XKR6, YBX2, ZAN, ZAR1L, ZBTB18, ZBTB7C, ZDBF2, ZDHHC11B, ZFP28, ZFP36L1, ZG16B, ZIK1, ZKSCAN7, ZMIZ1, ZNF112, ZNF155, ZNF175, ZNF221, ZNF239, ZNF284, ZNF30, ZNF302, ZNF334, ZNF365, ZNF382, ZNF385B, ZNF491, ZNF503, ZNF518B, ZNF528, ZNF569, ZNF571, ZNF573, ZNF582, ZNF585A, ZNF660, ZNF662, ZNF677, ZNF716, ZNF750, ZNF790, ZNF829, ZNF879, ZP1, ZSCAN31, ZSWIM4
Column: ganc-07-098-s001.xlsx-FDR_Sig_Dif_ExpGeneLevel-Unnamed_2
Caption: revealed a number of genes whose expression is modulated by E1A 1-80 C+ (see **Supplementary Table 1**)

Genes (9): BCL3, CCND1, CTRL, EGFR, ERBB2, GAPDH, MYC, RHOB, TGFB3
Column: ganc-07-098-s001.xlsx-Sheet1-Unnamed_0
Caption: revealed a number of genes whose expression is modulated by E1A 1-80 C+ (see **Supplementary Table 1**)

Genes (5): BCL3, CCND1, MYC, RHOB, TGFB3
Column: ganc-07-098.nxml--Unnamed_0
Caption: To further understand transcriptional repression by E**1**  Selected regulatory genes strongly repressed by E1A 1-80 C+Gene NameMYCCCND1BCL3ERBB2 (HER2)RHOBTGFB3

Paper: PMC4918948
